Source: Rummagene, which extracts columns of genes from supplementary tables. Genes are given as human symbols even where the study used another organism, and not in the table's order.

Genes (11): CCND3, CDK1, CDK2, GAPDH, NANOG, PCNA, POU5F1, SOX2, TEAD3, TP53, YAP1
Column: CTM2-11-e560-s005.docx-1-Genes
Caption: China for 35 min. The slides were then incubated with corresponding primary antibodies (Table **S1**)  Table S1. Antibodies used in this paper Table S2. Primers Used for Quantitative RT‐PCR Table S3. Genes expression in lncRNA‐miRNA‐mRNA network Table S4. Analysis of KEGG pathways of target genes (356)  Click here for additional data file

Paper: PMC8516341
